Source: Rummagene, which extracts columns of genes from supplementary tables. Genes are given as human symbols even where the study used another organism, and not in the table's order.

Genes (2045): AACS, AAMDC, AAMP, AARS1, AARS2, AARSD1, ABAT, ABCB7, ABCC2, ABCC4, ABCF1, ABHD10, ABHD11, ABHD14B, ACAA1, ACAA2, ACACA, ACAD10, ACADM, ACADS, ACADSB, ACADVL, ACAT1, ACAT2, ACBD3, ACBD5, ACIN1, ACO1, ACO2, ACOT13, ACOT9, ACOX1, ACP2, ACSF2, ACSF3, ACSL3, ACSL4, ACSL5, ACSS1, ACSS2, ACTA1, ACTB, ACTG1, ACTN2, ACTN4, ACTR5, ACY1, ACYP1, ADA, ADAM9, ADAR, ADCK1, ADCY6, ADD1, ADD3, ADGRE5, ADK, ADNP, ADSL, ADSS2, AFG3L2, AFTPH, AGPAT2, AGR2, AGR3, AGT, AGTRAP, AHCY, AHSA1, AHSG, AIFM1, AIG1, AIP, AK1, AK2, AK4, AKAP7, AKAP8, AKAP9, AKR1A1, AKR1C1, AKR1C2, AKT1S1, ALB, ALDH16A1, ALDH18A1, ALDH1B1, ALDH2, ALDH5A1, ALDH6A1, ALDH7A1, ALDH9A1, ALG1, ALPG, ALPP, ALYREF, AMDHD2, AMOT, ANAPC16, ANKFY1, ANKRD11, ANKRD16, ANKRD17, ANLN, ANXA2, ANXA4, ANXA5, ANXA6, ANXA7, AP1S1, AP2A2, AP3B1, APAF1, APEH, APH1A, APLP2, APMAP, APOA1, APOC3, APOD, APOE, APOOL, APPL2, APRT, ARF4, ARFGAP1, ARFGAP2, ARFGAP3, ARFGEF2, ARFIP1, ARFIP2, ARHGAP18, ARHGDIB, ARHGEF17, ARHGEF2, ARL3, ARL6IP4, ARL8A, ARL8B, ARMH3, ARPC1A, ARPC1B, ARPIN, ARRB1, ARSA, ASAP2, ASNS, ASPH, ASS1, ATAD3A, ATE1, ATF7, ATG7, ATIC, ATL3, ATM, ATOX1, ATP11A, ATP13A1, ATP1A1, ATP1B1, ATP2A3, ATP2B1, ATP5F1B, ATP5F1C, ATP5F1D, ATP5MC1, ATP5PB, ATP5PD, ATP5PO, ATP6V1A, ATP6V1B1, ATP6V1E1, ATP6V1G1, ATP9A, ATRX, ATXN10, ATXN2L, ATXN3, AUH, AUP1, AURKA, AXIN1, B2M, BABAM1, BAG2, BAG3, BAIAP2, BAIAP2L2, BAK1, BAX, BAZ1B, BCAS1, BCAS2, BCAT1, BCCIP, BCL2L1, BCLAF1, BCR, BCS1L, BECN1, BICC1, BID, BIN1, BIRC6, BLOC1S3, BLOC1S5, BLVRB, BMS1, BOD1L1, BPHL, BPNT1, BPTF, BRD1, BRD2, BRD3, BRD7, BSG, BTAF1, BTF3, BUB3, BUD13, BYSL, BZW1, BZW2, C11orf98, C19orf25, C1QBP, C1orf116, C1orf198, C2CD2L, C2orf72, C3orf38, CA2, CADM1, CADPS2, CALD1, CALR, CAMK2D, CAMSAP3, CANX, CAP1, CAPG, CAPN5, CARS1, CARS2, CASK, CASP3, CASP8, CAST, CBFB, CBL, CBR1, CBX3, CBX5, CC2D1A, CCDC124, CCDC50, CCDC51, CCDC6, CCDC85C, CCDC9, CCDC93, CCDC97, CCNB1, CCNY, CCS, CCT2, CCT3, CCT4, CCT5, CCT6A, CCT7, CCT8, CD2BP2, CD46, CD55, CD81, CD9, CDC34, CDC42, CDC5L, CDC73, CDH1, CDH17, CDHR5, CDK13, CDK2, CDK5RAP3, CDK6, CDKN1B, CEACAM1, CEACAM5, CEACAM6, CEACAM7, CEBPG, CENPB, CEP43, CEP57, CERS2, CERT1, CES1, CETN2, CFDP1, CFL1, CFL2, CGN, CHAMP1, CHCHD2, CHD1L, CHD3, CHD4, CHD6, CHDH, CHID1, CHKA, CHLSN, CHM, CHMP1B, CHMP2A, CHMP2B, CHMP4B, CHMP4C, CHORDC1, CHST13, CHTOP, CHURC1, CIAO1, CIAO2B, CIAPIN1, CIC, CIP2A, CIRBP, CIZ1, CKAP4, CKB, CKS1B, CLASP1, CLASP2, CLASRP, CLIC1, CLIC5, CLINT1, CLIP1, CLIP2, CLNS1A, CLPB, CLPP, CLPTM1, CLPX, CLUH, CMPK1, CMTM6, CNDP2, CNN2, CNN3, CNNM3, CNOT1, CNOT12, CNOT7, CNPY3, CNTNAP4, COA3, COIL, COMMD6, COMMD9, COMT, COPE, COPS3, COPS5, COPS7A, COPS7B, COQ8A, COQ9, CORO1B, CORO2A, CORO7, COTL1, COX14, COX15, COX4I1, COX5B, COX6B1, COXFA4, CPD, CPNE1, CPNE3, CPS1, CPSF1, CPSF3, CPSF6, CPSF7, CPT1A, CPT2, CPVL, CRABP2, CRACD, CRAT, CRB3, CRIP1, CRNKL1, CRYBG1, CRYBG2, CRYL1, CS, CSDE1, CSE1L, CSRP1, CST3, CSTF2, CSTF2T, CSTF3, CTBP2, CTNNB1, CTNNBL1, CTPS1, CTSA, CTSB, CTSC, CTSD, CTSH, CTSZ, CTTN, CUL1, CUL3, CUL4A, CUL4B, CUTA, CWC15, CWC27, CWF19L2, CXADR, CXXC1, CYB5A, CYB5B, CYB5R3, CYFIP2, CYP2S1, CYP2W1, CYP51A1, CYRIB, DAXX, DBN1, DBNL, DBR1, DCAF7, DCTPP1, DDA1, DDX10, DDX17, DDX19B, DDX23, DDX27, DDX42, DDX46, DDX5, DDX50, DDX54, DDX56, DECR1, DEK, DENND2D, DERA, DERL1, DFFB, DGCR6, DHFR, DHODH, DHPS, DHRS11, DHX15, DHX16, DHX29, DHX30, DHX36, DHX37, DHX38, DHX57, DHX9, DIDO1, DLAT, DLD, DLG1, DLGAP4, DLST, DMAC2, DNAAF5, DNAJB12, DNAJB6, DNAJC13, DNAJC17, DNAJC7, DNM1, DNM1L, DNM2, DNMT1, DNMT3A, DNTTIP1, DNTTIP2, DPF2, DPM1, DPP3, DPP4, DPP7, DPYSL2, DRG1, DSP, DTD1, DUS2, DUT, DVL2, DVL3, DYNC1H1, DYNC1I2, DYNC1LI1, DYNC1LI2, ECH1, ECHDC1, ECI1, ECI2, ECPAS, EDF1, EEF1A2, EEF1B2, EEF1D, EEF1G, EEF2, EEFSEC, EGLN1, EHBP1, EHBP1L1, EHHADH, EHMT1, EHMT2, EIF1, EIF1AD, EIF1AX, EIF2AK2, EIF2B1, EIF2B2, EIF2B5, EIF2S1, EIF2S2, EIF3A, EIF3B, EIF3D, EIF3E, EIF3G, EIF3H, EIF3I, EIF3J, EIF3L, EIF4A1, EIF4A2, EIF4A3, EIF4B, EIF4EBP2, EIF4G1, EIF4G3, EIF4H, EIF5, EIF5B, EMC4, EMD, EMG1, EML2, EML4, ENAH, ENDOD1, ENO1, ENO2, EP300, EP400, EPB41L1, EPB41L5, EPCAM, EPPK1, EPRS1, EPS8L1, EPS8L3, ERAP1, ERBB2, ERBB3, ERBIN, ERC1, ERCC3, ERF, ERGIC2, ERLIN1, ERLIN2, ERO1A, ERP44, ESRP2, ESYT2, ETF1, ETFA, ETFB, ETHE1, EWSR1, EXOC6B, EXOC8, EXOSC10, EXOSC2, EXOSC3, EXOSC6, EXOSC7, EZR, F10, F11R, FABP1, FADS1, FAHD1, FAM111A, FAM114A1, FAM162A, FAM234A, FAM3C, FANCG, FARP1, FARSA, FASN, FASTKD5, FAT1, FBH1, FBXO2, FDFT1, FDXR, FEN1, FGA, FH, FHOD1, FILIP1L, FIP1L1, FKBP10, FKBP15, FKBP3, FKBP8, FLCN, FLNB, FLNC, FMNL2, FN3KRP, FNBP1L, FNDC3B, FOLR1, FOXA1, FOXK1, FOXP1, FOXP4, FRG1, FSCN1, FTO, FTSJ3, FUBP1, FUBP3, FUCA1, FUCA2, FUS, G3BP1, G6PD, GABPB1, GADD45GIP1, GALE, GALK2, GALM, GALNT2, GALNT3, GAMT, GAPDH, GAR1, GARS1, GAS6, GATA6, GBP1, GCA, GCFC2, GCLC, GDA, GDI1, GET3, GFM1, GFPT1, GFUS, GGPS1, GGT7, GHITM, GIGYF2, GINS4, GIPC1, GLB1, GLE1, GLG1, GLOD4, GLRX, GLS, GLUL, GLYR1, GMEB2, GMPS, GNA11, GNAS, GNB1, GNG12, GNL1, GNL2, GOLGA3, GOLIM4, GORASP2, GPA33, GPAT3, GPATCH4, GPATCH8, GPC3, GPD2, GPKOW, GPRC5A, GPRC5B, GPS1, GPSM1, GPT2, GRB2, GRHPR, GRPEL1, GRPEL2, GRSF1, GSR, GSTK1, GSTP1, GTF2A1, GTF2E1, GTF2E2, GTF2F1, GTF2F2, GTF2I, GTF3C3, GTPBP3, GUCY2C, GYS1, H1-10, H1-2, H1-4, H1-5, H2AC25, H2AZ2, H3-7, H4C8, HAAO, HACL1, HACL2, HADH, HADHA, HADHB, HAT1, HBS1L, HDAC10, HDAC2, HDAC6, HDHD3, HDHD5, HDLBP, HEATR6, HEBP1, HELLS, HEXA, HEXB, HEXIM1, HGS, HIBADH, HIBCH, HIGD1A, HINT2, HIP1, HIP1R, HK2, HKDC1, HLA-B, HMG20B, HMGA2, HMGCL, HMGCS1, HMGCS2, HNF1A, HNF4A, HNRNPA0, HNRNPA1, HNRNPA2B1, HNRNPA3, HNRNPC, HNRNPDL, HNRNPF, HNRNPH1, HNRNPK, HNRNPL, HNRNPLL, HNRNPM, HNRNPR, HNRNPU, HNRNPUL1, HOMER3, HOOK2, HPCAL1, HPDL, HPF1, HSD17B11, HSD17B2, HSD17B4, HSD17B8, HSDL1, HSDL2, HSP90B1, HSPA12A, HSPA14, HSPA1A, HSPA2, HSPA5, HSPA6, HSPA8, HSPA9, HSPB1, HSPD1, HSPG2, HTATSF1, HTRA2, HTT, IARS1, IARS2, IBA57, ICAM1, IDE, IDH1, IDH3A, IDH3G, IGBP1, IGF2BP2, IK, IKBKG, ILF3, ILKAP, IMMT, IMP4, INCENP, INO80, INTS3, IPO5, IPO8, IPO9, IQSEC1, IRF2BP1, IRF2BP2, IRF2BPL, ISG15, ISYNA1, ITGA2, ITGA6, ITGB1, ITGB4, ITIH2, ITPR3, IVD, IWS1, JPT1, JPT2, JUP, KARS1, KCMF1, KDM3A, KDM3B, KDM4B, KDM5C, KDM6A, KHNYN, KHSRP, KIAA1143, KIAA1217, KIAA1614, KIDINS220, KIF1C, KIF21A, KIF2A, KIF3B, KIF5B, KIN, KLC3, KLC4, KLRG2, KMT2A, KPNA3, KPNA4, KRAS, KRI1, KRT18, KRT19, KRT20, KRTCAP3, KSR1, KTN1, LACTB2, LAD1, LAGE3, LAMA5, LAMB1, LAMB3, LAMC2, LAMP1, LANCL1, LAP3, LARP1, LARP7, LARS1, LAS1L, LASP1, LBR, LCLAT1, LDHB, LDLR, LEMD3, LENG1, LEO1, LETM1, LGALS2, LGALS3, LGALS3BP, LGMN, LLGL1, LMAN1, LMAN2, LMF2, LMNA, LMO7, LMTK2, LOC102724023, LOC102724594, LONP1, LPCAT1, LPCAT2, LPP, LRBA, LRCH4, LRMDA, LRP2, LRPPRC, LRRC1, LRRC59, LRSAM1, LSM14B, LSR, LSS, LUC7L, LUC7L2, LUC7L3, LUZP1, LYN, LYPLA1, M6PR, MACROD1, MACROH2A1, MAD2L1, MAGED2, MAN1A1, MAN1A2, MAN2B1, MANBA, MAP2K1, MAP2K4, MAP4, MAP4K4, MAPK1, MAPK1IP1L, MAPK8, MAPRE1, MARCKS, MARCKSL1, MARS1, MAT2A, MATR3, MAZ, MB21D2, MBNL2, MCCC1, MCM2, MCM3, MCM4, MCM5, MCM6, MCM7, MCU, MDC1, MDH2, MDK, ME1, MECP2, MECR, MED1, MED15, MED23, MEN1, MEP1A, MESD, METAP1, METAP2, METTL15, MFAP1, MFF, MFGE8, MGAT1, MGMT, MGST3, MIA3, MICAL1, MICAL3, MID1, MIMS1, MINDY3, MINPP1, MKI67, MLEC, MLF2, MLH1, MMAB, MMUT, MNAT1, MOCS3, MOGS, MOV10, MPG, MPHOSPH10, MPI, MPST, MRE11, MRI1, MROH1, MRPL13, MRPL2, MRPL22, MRPL24, MRPL28, MRPL3, MRPL38, MRPL39, MRPL40, MRPL41, MRPL46, MRPL48, MRPL49, MRPL54, MRPS14, MRPS15, MRPS17, MRPS18A, MRPS2, MRPS24, MRPS27, MRPS30, MRPS6, MRPS9, MSH6, MSMO1, MT-CO2, MTA1, MTAP, MTARC1, MTCH1, MTHFD1, MTHFD2, MTHFS, MTPN, MTRF1L, MTTP, MUC13, MVD, MVK, MVP, MYG1, MYH10, MYH14, MYL12B, MYL3, MYL9, MYLK, MYO10, MYO18A, MYO19, MYO1B, MYO1C, MYO1E, MYO5B, MYOF, MYORG, N4BP1, N4BP2, NAA30, NAA50, NAALAD2, NACA, NADK2, NAGK, NAGLU, NAMPT, NANS, NAP1L1, NAP1L4, NAPA, NARS1, NARS2, NASP, NCAPD2, NCAPD3, NCAPG, NCAPH, NCBP1, NCBP2, NCBP3, NCEH1, NCK2, NCOA3, NCOA5, NCOR1, NDFIP2, NDRG1, NDRG2, NDRG3, NDUFA10, NDUFA13, NDUFA5, NDUFB5, NDUFB6, NDUFS1, NDUFS2, NDUFS3, NECAP2, NECTIN2, NEDD4L, NELFE, NENF, NEU3, NF2, NHEJ1, NHERF2, NHSL3, NIBAN2, NIFK, NIPBL, NIPSNAP1, NIPSNAP2, NLN, NLRP2, NMD3, NOB1, NOL4L, NOL6, NOMO1, NOMO2, NONO, NOP14, NPC2, NPLOC4, NPM3, NRDC, NSD2, NSF, NSFL1C, NUBP1, NUCB1, NUCB2, NUCKS1, NUDC, NUDCD3, NUDT1, NUDT12, NUDT16, NUDT21, NUDT4, NUMA1, NUP153, NUP35, NUP62, NXF1, NXN, NXNL1, OAS3, OAT, OGDH, OGDHL, OGFR, OGT, OLA1, OPTN, OSBPL8, P3H3, P3H4, P4HA1, P4HA2, PA2G4, PAAF1, PABPN1, PACS1, PAF1, PAFAH1B3, PAG1, PAICS, PAIP1, PAK1, PAK2, PAK4, PALM2AKAP2, PALM3, PANK1, PANK2, PAPSS1, PAPSS2, PARD3, PARG, PARP14, PBDC1, PBRM1, PC, PCBP1, PCBP2, PCID2, PCK1, PCK2, PCM1, PCMT1, PCNA, PCNP, PCNT, PCYT2, PDAP1, PDCD4, PDCD6, PDCD6IP, PDE4DIP, PDHA1, PDHB, PDHX, PDIA3, PDIA4, PDIA5, PDIA6, PDLIM1, PDPR, PDS5A, PDXK, PDXP, PDZK1, PECR, PEG10, PELO, PELP1, PES1, PFAS, PFDN4, PFKFB2, PFN2, PGK1, PGM1, PGM2, PGM3, PGPEP1, PGRMC1, PGRMC2, PHACTR4, PHB1, PHB2, PHF14, PHF6, PHGDH, PHLDB1, PHPT1, PHRF1, PHYH, PIGT, PIK3R2, PIN1, PIP4K2B, PIR, PITRM1, PKM, PKN1, PKP2, PKP3, PLA2G12B, PLBD2, PLCB3, PLCG1, PLEC, PLEKHA1, PLEKHA4, PLEKHA5, PLEKHA6, PLEKHA7, PLEKHG3, PLEKHG4, PLOD1, PLOD3, PLS1, PLSCR1, PLTP, PLXNB2, PM20D2, PMF1, PML, PMPCA, PNN, PNPLA6, PNPT1, POF1B, POFUT2, POGLUT1, POGLUT3, POLD1, POLD2, POLD3, POLDIP2, POLE4, POLR1C, POLR1G, POLR2E, POLR2H, POLRMT, POM121C, PON2, POP1, POR, PPFIA1, PPFIBP1, PPIB, PPIC, PPID, PPIL2, PPM1G, PPM1H, PPME1, PPP1CC, PPP1R10, PPP1R12A, PPP1R12C, PPP1R13L, PPP1R18, PPP1R7, PPP1R8, PPP1R9A, PPP2CA, PPP2R1A, PPP2R1B, PPP2R2A, PPP2R5D, PPP4R2, PPP4R3A, PPP4R3B, PPP6R3, PPT1, PQBP1, PRDM2, PRDX4, PRDX5, PREB, PREP, PRKACA, PRKAR2A, PRMT1, PROM1, PRP4K, PRPF3, PRPF38A, PRPF39, PRPF40A, PRPF6, PRPS2, PRRC2A, PRRC2B, PRRC2C, PRSS8, PRTFDC1, PSAT1, PSIP1, PSMC1, PSMD3, PSMD4, PSME1, PSME2, PSME3, PSME3IP1, PSME4, PTBP1, PTCD3, PTER, PTGES2, PTGES3, PTGR1, PTGR2, PTK7, PTPN1, PTPN11, PTPN12, PTPN9, PTRH2, PURA, PWP1, PWP2, PXDC1, PXN, PYCR1, PYCR2, PYGB, PYGL, PYM1, QARS1, QNG1, QSOX2, RAB11B, RAB11FIP1, RAB13, RAB14, RAB22A, RAB24, RAB2A, RAB35, RAB3D, RAB3GAP1, RAB43, RAB4A, RAB4B, RAB5B, RAB6A, RAB6B, RAB6C, RAB7A, RABEP2, RABGAP1, RABL6, RAC1, RACK1, RAD21, RAD50, RAD54L2, RAD9A, RALA, RALB, RALY, RAN, RANBP1, RANBP2, RAP1A, RARS1, RARS2, RASGRF2, RBBP7, RBBP8NL, RBFA, RBM10, RBM12, RBM14, RBM15, RBM17, RBM19, RBM25, RBM27, RBM28, RBM3, RBM33, RBM34, RBM4, RBM41, RBM6, RBM8A, RBMX, RBP2, RBPMS, RBX1, RCHY1, RCN1, RCN2, REEP6, RELA, RELCH, RER1, RETREG3, RFC1, RHOT2, RHPN2, RIC8A, RIF1, RING1, RMDN3, RNASEH2A, RNASEH2B, RNASEL, RNF113A, RNF126, RNF169, RNF170, RNF185, RNF2, RNF20, RNF213, RNF40, RNF7, RNGTT, RNH1, RNPS1, ROCK2, RPAP1, RPL10, RPL11, RPL13, RPL13A, RPL15, RPL17, RPL18, RPL19, RPL21, RPL22, RPL23, RPL23A, RPL24, RPL26, RPL27, RPL27A, RPL29, RPL3, RPL31, RPL32, RPL34, RPL35, RPL36, RPL36A, RPL37, RPL4, RPL5, RPL6, RPL7, RPL7A, RPL7L1, RPL8, RPLP0, RPN2, RPP25, RPRD1B, RPS11, RPS12, RPS13, RPS14, RPS15, RPS16, RPS17, RPS18, RPS19, RPS2, RPS20, RPS21, RPS23, RPS24, RPS25, RPS26, RPS27, RPS27A, RPS3, RPS3A, RPS5, RPS6, RPS6KA1, RPS6KA3, RPS6KA5, RPS7, RPS8, RPS9, RPSA, RPUSD2, RRAGB, RRAS, RRAS2, RRBP1, RRP1, RRP15, RRP36, RSF1, RTF1, RTL8B, RTN4, RUSF1, RXRA, S100A1, S100A10, S100A13, S100A16, S100A4, S100A6, S100P, SACK1B, SACM1L, SAE1, SAFB, SAFB2, SAMHD1, SAMM50, SAP130, SAP18, SAP30BP, SARM1, SARNP, SARS1, SARS2, SART1, SBDS, SBNO1, SC5D, SCAF1, SCAF11, SCAF8, SCAMP2, SCARB2, SCD, SCD5, SCO2, SCP2, SCPEP1, SCRIB, SCRN2, SCYL2, SDCBP, SDF2L1, SDF4, SDHA, SDHAF2, SEC13, SEC14L1, SEC16A, SEC22B, SEC23A, SEC24A, SEC24C, SEC31A, SELENOI, SEPTIN8, SERBP1, SERINC3, SERPINA1, SERPINB1, SERPINB6, SERPINH1, SETD2, SF1, SF3B1, SF3B2, SFPQ, SFSWAP, SFXN1, SGTA, SH3BGRL, SH3GLB1, SH3PXD2B, SHMT1, SHMT2, SHROOM2, SHROOM3, SHTN1, SIDT2, SIN3A, SINHCAF, SIRT1, SIRT7, SLC11A2, SLC12A2, SLC12A4, SLC16A1, SLC16A3, SLC1A5, SLC20A1, SLC23A1, SLC25A10, SLC25A11, SLC25A13, SLC25A20, SLC25A24, SLC25A4, SLC2A1, SLC2A3, SLC2A5, SLC30A1, SLC31A1, SLC35D2, SLC3A2, SLC46A1, SLC4A1AP, SLC61A1, SLCO2B1, SLTM, SLU7, SMARCA1, SMARCA4, SMARCA5, SMARCB1, SMARCC1, SMARCC2, SMARCD1, SMARCE1, SMC1A, SMC2, SMC3, SMC4, SMG1, SMIM13, SMN2, SMNDC1, SMYD5, SNAP23, SNAPIN, SND1, SNRPB2, SNRPG, SNU13, SNW1, SNX2, SNX5, SOAT1, SOD2, SORBS1, SORBS2, SORCS2, SORD, SORT1, SP3, SPAG7, SPAG9, SPATA20, SPATS2, SPC24, SPC25, SPECC1, SPINT2, SPON1, SPRYD7, SPTAN1, SPTBN1, SPTLC1, SPTLC2, SQLE, SRC, SRI, SRP14, SRP54, SRP9, SRPK2, SRPRA, SRRM1, SRRM2, SRRT, SRSF10, SRSF2, SRSF3, SRSF5, SRSF6, SRSF7, SRSF8, SRSF9, SSB, SSBP1, SSH3, SSR3, SSRP1, ST13, STARD7, STAT1, STAT2, STIM1, STIP1, STMN1, STOM, STRN, STS, STUB1, STX4, STX7, SUB1, SUCLG1, SUCLG2, SUGCT, SUGP2, SUGT1, SULT1A3, SULT2A1, SUMF2, SUN1, SUPT16H, SUPT5H, SUPT6H, SUPV3L1, SURF6, SUSD2, SYNE2, SYNE3, SYNGR2, SZRD1, TACC1, TACO1, TAF15, TAF5, TALDO1, TASOR, TBC1D13, TBC1D20, TBC1D22A, TBC1D4, TBCB, TBCD, TBL1X, TCEA2, TCEA3, TCEAL4, TCF7L2, TDRKH, TES, TFAM, TFE3, TFIP11, TFRC, TGFBRAP1, TGM2, TGOLN2, THAP12, THOC1, THOC2, THRAP3, THYN1, TIA1, TIMCC, TIMELESS, TIMM23B, TIMM44, TIMM50, TIMP3, TIPRL, TJAP1, TJP1, TLN2, TMED4, TMED7, TMEM106B, TMEM109, TMEM245, TMEM260, TMEM33, TMEM41A, TMEM43, TMEM45B, TMEM63A, TMEM63B, TMPO, TMPRSS6, TMSB10, TMT1A, TMT1B, TMX2, TNFRSF10A, TNFRSF10B, TNPO1, TNS1, TNS3, TOMM34, TOMM6, TOMM70, TONSL, TOP2A, TOR1B, TP53BP1, TP53I3, TPD52L1, TPK1, TPMT, TPP1, TRA2A, TRA2B, TRABD, TRAM1, TRAM2, TRAP1, TRIM2, TRIM24, TRIM25, TRIM28, TRIM71, TRIP12, TRIR, TRMT1, TRMT10A, TRMT11, TRMT112, TRMT61A, TRMT61B, TSLIG1, TSPAN8, TSPO, TSPYL2, TSR3, TST, TTC39A, TTC7A, TUBA1A, TUBA1C, TUBA4A, TUBA4B, TUBB, TUBB2B, TUFM, TUFT1, TVP23B, TWF1, TWF2, TXLNG, TXN2, TXNDC17, TXNDC9, TXNL1, TXNRD1, TYSND1, U2SURP, UBA2, UBA5, UBAC1, UBAP2L, UBE2C, UBE2D1, UBE2L6, UBE2M, UBE2O, UBE2R2, UBE2V1, UBE3A, UBE4A, UBE4B, UBTF, UBXN4, UCHL1, UCHL3, UFC1, UFD1, UFL1, UGDH, UHRF1, UIMC1, UNC45A, UPF3A, UPF3B, URB1, URB2, USF1, USP10, USP14, USP24, USP25, USP28, USP34, USP47, USP5, USP7, UTP14A, UTP3, UTP6, UTRN, UXS1, VAPA, VAPB, VARS1, VDAC1, VDAC2, VEZT, VGLL4, VILL, VMA12, VMA22, VPS11, VPS13C, VPS18, VRK1, VSIR, VTI1A, WASHC4, WBP11, WDFY1, WDHD1, WDR1, WDR33, WDR37, WDR46, WDR70, WDR81, WDR82, WFS1, WIZ, WLS, WTAP, WWC1, WWTR1, XPO4, XPO7, XRCC1, XRN2, XYLB, YAP1, YARS1, YBX1, YBX2, YBX3, YIPF6, YJU2, YPEL5, YTHDC1, YTHDF3, YWHAQ, YY1, ZBTB35, ZC2HC1A, ZC3H11A, ZC3H13, ZC3H14, ZC3H15, ZC3H18, ZC3H4, ZC3HAV1, ZC3HAV1L, ZC3HC1, ZCCHC3, ZCCHC9, ZDHHC14, ZFAND6, ZFP36L2, ZFR, ZGPAT, ZMAT2, ZMYM2, ZMYM3, ZMYND8, ZNF207, ZNF318, ZNF428, ZNF451, ZNF512, ZNF574, ZNF638, ZNF787, ZNF830, ZRANB2, ZW10, ZYX
Column: mmc3.xlsx-S4-Unnamed_9
Caption: Supporting Information 3

Genes (858): AACS, ABAT, ABCB10, ABCC4, ABCF1, ABCF2, ABT1, ACAA1, ACACA, ACAD10, ACADM, ACADS, ACADVL, ACAT1, ACAT2, ACLY, ACO2, ACOX1, ACSL3, ACSS2, ACTB, ACTG1, ACTL6A, ACTN4, ADA, ADAR, ADCK1, ADK, ADSL, ADSS2, AFG3L2, AGPS, AGR2, AGR3, AHSA1, AK4, AKR1A1, AKR1C1, AKR1C2, ALDH16A1, ALDH1A2, ALDH1B1, ALDH2, ALDH5A1, ALG1, ALPG, ALPI, ALPP, AMACR, AMDHD2, ANKRD16, ANLN, ANO6, ANXA1, ANXA2, ANXA3, ANXA4, ANXA6, APH1A, API5, APOA1, APOL2, AQR, ARFIP2, ARHGDIB, ARHGEF10, ARHGEF16, ARPC5, ARRB1, ASMTL, ASPH, ASPSCR1, ASS1, ATAD1, ATAD3A, ATAD3B, ATF1, ATG9A, ATIC, ATL3, ATP11A, ATP1A1, ATP1B1, ATP1B3, ATP2A3, ATP2B1, ATP2B4, ATP9A, ATXN10, ATXN2L, AUH, AURKA, BACH1, BAG2, BAIAP2, BASP1, BCAT1, BCCIP, BCKDHA, BCKDHB, BDH1, BECN1, BID, BIN1, BOP1, BPHL, BRI3BP, BSG, BTAF1, BUB3, BZW2, C1QBP, C2orf72, CA2, CACYBP, CAD, CAP1, CAPG, CAPN1, CARHSP1, CARM1, CASK, CASP6, CBL, CBR1, CBX3, CBX5, CCDC43, CCNB1, CCNYL1, CD46, CD63, CD9, CDC50A, CDH1, CDHR5, CDK1, CDK16, CDK2, CEACAM5, CEACAM7, CELF1, CENPV, CES1, CFL1, CGN, CHD6, CHDH, CHEK2, CHM, CHMP1B, CIP2A, CKAP4, CKAP5, CLASP2, CLIC4, CLIC5, CLRN3, CMTM6, CNDP2, CNN2, CNOT1, CNP, CNPY2, COASY, COIL, COPG2, COPS3, CORO1A, CPS1, CPSF7, CPT1A, CRNKL1, CSE1L, CSRP1, CSTF2, CSTF3, CTBP2, CTNNA1, CTNNB1, CTNND1, CTPS1, CTPS2, CTSB, CTSD, CUL2, CUL4A, CYB5A, CYB5R1, CYFIP1, CYFIP2, CYP2W1, CYRIB, DARS1, DARS2, DCK, DCPS, DDX17, DDX18, DDX19A, DDX23, DDX39A, DDX42, DDX46, DDX47, DDX55, DDX56, DDX6, DEK, DERA, DHCR24, DHX16, DHX33, DHX37, DMAC2, DNAJA3, DNAJB12, DNAJC10, DNAJC3, DPP4, DPYSL2, DPYSL5, DRG1, DSP, DST, DTYMK, EBPL, ECH1, ECPAS, EEF1A2, EEF1B2, EEF1E1, EFTUD2, EGLN1, EHBP1L1, EHD1, EHD4, EIF2AK2, EIF2B2, EIF2S1, EIF2S3, EIF3C, EIF3G, EIF4G1, EMC8, EML4, ENDOD1, ENO1, ENO2, EP400, EPB41L1, EPB41L2, EPCAM, EPPK1, EPRS1, ERGIC2, ERGIC3, ERMP1, ESD, ETF1, ETHE1, EXOSC10, EXOSC2, EXOSC4, EXOSC6, EXOSC7, EXOSC9, EZR, F10, F11R, FABP1, FABP3, FAM3C, FARSB, FASTKD4, FAT1, FBXL8, FEN1, FERMT1, FGA, FKBP3, FKBP4, FLNA, FLNB, FN3K, FNDC3A, FOLR1, FSCN1, FUCA2, GALNT6, GALNT7, GANAB, GARS1, GART, GCLC, GCN1, GGT7, GLE1, GLS, GLUL, GLYCTK, GMPS, GNA11, GNAI2, GNAI3, GNB1, GNB2, GNG12, GNPAT, GPAT3, GRK2, GSN, GSTA1, GSTA2, GSTK1, GTF2I, GUCY2C, H2AZ2, HACD2, HACD3, HACL1, HADHA, HADHB, HBS1L, HDAC10, HDAC2, HDGF, HEATR1, HEBP1, HECTD1, HIGD1A, HK1, HK2, HKDC1, HLA-B, HMGA2, HMGB1, HMGB2, HMGB3, HMGCS1, HMMR, HMOX2, HNRNPH3, HNRNPK, HNRNPUL2, HOMER3, HSD17B10, HSD17B11, HSD17B12, HSD17B2, HSD17B4, HSDL2, HSP90B1, HSPA14, HSPA2, HSPB1, HTATSF1, HUWE1, IARS1, IDE, IDH1, IDI1, IGF2BP1, IGF2BP2, IL18, ILK, IMPDH2, INCENP, IPO5, IPO7, IPO9, IQGAP2, IST1, ISYNA1, ITGB1, ITIH2, IYD, JUP, KARS1, KIF11, KIF14, KIF23, KIF2A, KIF2C, KIFC1, KLC3, KPNA2, KPNB1, KRAS, KRT13, KRT19, KRT20, KRT8, KTN1, LACTB2, LAP3, LARP1, LARS1, LBR, LEMD3, LGALS1, LGALS3, LIG3, LIN9, LMNB1, LONP1, LPCAT2, LRP2, LRPPRC, LRRC47, LSM12, LSM14B, LTN1, M6PR, MACC1, MAD2L1, MAN2B1, MANF, MAP2K4, MARCKS, MARS1, MCCC2, MCM2, MCM3, MCM5, MCM6, MCM7, MDN1, MEAK7, MED22, MESD, MGAT1, MID1, MISP, MKI67, MLEC, MLST8, MMAB, MMUT, MOGS, MOV10, MPDU1, MPG, MPI, MRTO4, MSI2, MTA2, MTARC1, MTHFD1, MTHFD2, MTREX, MTTP, MUC13, MVD, MVK, MVP, MYG1, MYH14, MYL3, MYL6, MYO15B, MYO18A, MYO1C, MYO1D, MYO6, MYOF, NAA10, NAA15, NAA25, NAA30, NAMPT, NAT10, NCAPD2, NCAPD3, NCAPG, NCAPH, NCBP1, NCBP2, NCOA5, NDRG1, NDUFA5, NDUFS2, NDUFS3, NEU3, NHERF1, NNT, NOB1, NOC2L, NOL11, NOL6, NOLC1, NOM1, NOMO2, NOP14, NOP2, NOP9, NRBP1, NSD2, NSDHL, NUDC, NUDT1, NUDT3, NUMA1, NUP205, NUP85, NUP93, NUP98, NUSAP1, NXF1, NXN, OAS3, OPTN, OSBP, OXCT1, OXSR1, P3H3, P4HA2, PA2G4, PAAF1, PACSIN2, PAICS, PALM3, PAM16, PANK4, PAPSS2, PARS2, PBK, PBXIP1, PC, PCK1, PDCD11, PDCD4, PDHA1, PDHX, PDIA3, PDIA4, PDIA6, PDLIM5, PDS5A, PDS5B, PDXK, PECR, PELP1, PES1, PFAS, PFDN2, PFDN5, PFDN6, PFKFB2, PFKM, PFKP, PFN1, PGAM5, PGM1, PGM2, PGRMC1, PHF5A, PHF8, PHGDH, PHPT1, PHYH, PI4KA, PIP4K2A, PITHD1, PITPNB, PKP2, PLA2G2A, PLCG1, PLEC, PLIN2, PLIN3, PLOD3, PLS1, PLXNB2, PML, POF1B, POFUT1, POGLUT1, POLE4, POLR1E, POLRMT, PPCS, PPIF, PPIL4, PPIP5K1, PPM1H, PPME1, PPP2R2A, PPP4C, PPP5C, PPP6R3, PRDX1, PRKAA2, PRKAR2A, PRMT5, PRPF3, PRPF4, PRPF40A, PRPF6, PRPSAP2, PRSS8, PSAT1, PSMC4, PSME1, PSME2, PSPC1, PTGR1, PTPMT1, PUM2, PUM3, PURB, PUS1, PWP2, PYGB, QARS1, QTRT1, RAB21, RAB3D, RAB3GAP1, RAB3GAP2, RAB4A, RAB6B, RAB6C, RABGAP1, RABL6, RAC1, RACGAP1, RAD50, RAD9A, RALA, RANBP2, RANBP9, RASA1, RAVER1, RBM15, RBMX2, RBP2, RBPMS, RCC1, RCC2, RCL1, RCN2, RDX, RFC1, RINT1, RNASEH2A, RNF169, RNH1, RPA1, RPA2, RPAP1, RPE, RPIA, RPRD1B, RPS6KA3, RRAS, RRAS2, RRM1, RRP9, RTCB, RTL8B, RUVBL1, S100A10, S100A11, S100A14, S100A16, S100A4, SACK1B, SAE1, SAMHD1, SART3, SBDS, SBNO1, SCD, SCO1, SCPEP1, SDE2, SDHA, SDHAF2, SEC23B, SELENBP1, SEPTIN10, SEPTIN7, SERPINB1, SERPINH1, SF3B1, SF3B6, SFN, SFSWAP, SGPL1, SH3BGRL3, SH3GL1, SHMT1, SHMT2, SI, SLC11A2, SLC12A2, SLC16A1, SLC16A3, SLC19A3, SLC23A1, SLC25A20, SLC2A1, SLC2A3, SLC2A5, SLC31A1, SLC39A10, SLC39A4, SLC4A1AP, SLC4A7, SMARCA1, SMARCA4, SMARCC2, SMARCE1, SMC1A, SMC2, SMC4, SMG1, SMIM7, SMPD4, SMTN, SMU1, SNRNP200, SNRPB2, SNX6, SORBS2, SORL1, SP100, SPC24, SPC25, SPECC1, SPTAN1, SPTBN1, SRI, SRM, SRP14, SRP19, SRP54, SRP68, SRP72, SRP9, SRPK1, SRPRB, SRSF5, SSRP1, ST6GAL1, STARD10, STAT1, STOM, STOML2, STRAP, STX16, STX7, SULT1A1, SULT1A3, SULT2A1, SUPT16H, SUPV3L1, SUSD2, SYNCRIP, SYNGR1, TACC1, TAGLN, TAGLN2, TARS1, TARS2, TBC1D13, TBL3, TCEA3, TCERG1, TDRKH, TES, TFAM, TFRC, TGOLN2, THYN1, TIMCC, TIMM10, TIMM44, TIMM50, TIPE1, TIPRL, TM9SF4, TMED4, TMEM109, TMEM201, TMEM214, TMEM41A, TMEM43, TMEM97, TMT1B, TNPO1, TNPO2, TOMM20, TOMM22, TOMM40L, TOP2A, TOR2A, TPX2, TRADD, TRIP13, TRMT1, TRMT10A, TRMT10C, TRNT1, TSPYL2, TSR1, TTC38, TTC7A, TUBB4A, TVP23B, TWF1, TWF2, TXLNG, TXNDC12, TXNDC5, U2SURP, UBA2, UBAC1, UBE2C, UBE2K, UBXN7, UCHL1, UCK2, UGDH, UPF3B, URB2, USP14, UTP18, UTRN, VAMP2, VAPB, VCL, VIL1, VILL, VPS36, VPS4B, VTA1, WARS1, WASL, WDR1, WDR18, WDR3, WFS1, WLS, WNK1, WTAP, XAB2, XPNPEP1, XPO1, XPO4, XPO5, XPO7, XRCC1, YARS1, YIPF6, ZCCHC3, ZNF598
Column: mmc3.xlsx-S5-Unnamed_9
Caption: Supporting Information 3

Genes (330): AAMDC, AARS2, ABCF2, ACACA, ACADM, ACSL3, ADCK1, AGR3, AHSG, AK4, AKR1A1, ALB, ALDH16A1, ALDH2, ALPG, ALPP, AMDHD2, ANKRD16, ANXA2, ANXA4, ANXA6, APOA1, APOE, APOL2, ARHGDIB, ARSA, ASNS, ATP1A1, ATP1B1, ATP6V1B1, ATP6V1G1, AUP1, BAG2, BCL2L1, BIN1, BOP1, BPNT1, BSG, BUB3, BZW2, C2CD2L, CBX3, CBX5, CCNB1, CD55, CD9, CDH1, CDK1, CDK2, CEACAM1, CERS2, CERT1, CHMP1B, CHMP4B, CKAP4, CKB, CLINT1, CLPB, CLPX, CLUH, CMTM6, CNDP2, CNN2, CNOT7, COPG2, COX14, CPNE1, CPS1, CRABP2, CSDE1, CSTF3, CTNNA1, CTSZ, CUL3, CYFIP2, CYP27A1, CYP51A1, DARS2, DCUN1D3, DDX21, DDX23, DDX3X, DDX5, DDX56, DENR, DHCR24, DHX33, DHX37, DIDO1, DMAC2, DNAJB9, DPP4, DPYSL2, DRG1, DSP, DYNC1I2, EEF1A2, EEF1B2, EEF2, EGLN1, EIF1, EIF1AD, EIF2B2, EIF2S1, EIF3F, EIF3G, EIF4A1, EIF4A3, EIF4EBP2, EIF4G1, EIF4G2, ENO1, ENO2, EP400, EPCAM, ERAP1, ERGIC2, ERO1A, ETF1, ETHE1, EZR, FADS1, FAT1, FLNB, FLNC, G6PD, GANAB, GCLC, GDI1, GET3, GLUL, GNA11, GOLGA3, GPA33, GPRC5A, GRPEL2, GTF2I, H2AZ2, HBS1L, HDAC6, HK2, HKDC1, HLTF, HMGA2, HMGB1, HSD17B4, HSP90B1, HSPA2, HSPA8, HTATIP2, IBA57, IDE, IDH3G, IGF2BP2, IGF2R, IPO8, ITIH2, JUP, KARS1, KIF23, KRT18, KRT20, LGALS3, LMAN1, LRPPRC, LRSAM1, LUC7L, LYN, MAGED2, MAP2K4, MARCKS, MAT2A, MFGE8, MINPP1, MMUT, MPG, MPHOSPH10, MPI, MRPL13, MRPL40, MRPS27, MTHFD1, MTHFD2, MTTP, MVP, MYG1, MYH14, MYO1C, MYOF, NAA15, NAA30, NAT10, NCOA5, NDRG1, NLRP2, NOP2, NUB1, OAT, OGT, OPTN, P3H3, P4HA2, PCBP2, PCK1, PCNA, PDCD4, PDCD6, PDIA3, PDIA4, PDS5A, PELO, PELP1, PES1, PFAS, PFKP, PGK1, PLEC, PLIN3, PLS1, PLXNB2, PMM2, POF1B, POGLUT1, POLD3, POLDIP2, POLE4, POLR1C, PPM1G, PQBP1, PRKACA, PSMD11, PSME4, PTGR1, PTK7, PTPN1, PXDC1, QARS1, RAB3GAP1, RAB6B, RABEP2, RAD9A, RANBP1, RAP2B, RBM3, RBM33, RBPMS, RCC1, RCN2, RELA, RER1, RGPD6, RRAS, RRM1, RTL8B, RXRA, SEC23B, SELENOI, SERPINB1, SERPINH1, SFT2D2, SHMT2, SLC11A2, SLC16A1, SLC16A3, SLC1A5, SLC23A1, SLC2A1, SLC2A5, SLC31A1, SLC39A1, SLC3A2, SMARCA1, SMARCC2, SMC2, SMC4, SMG1, SORD, SORL1, SPAG1, SPATA20, SPTBN1, SRP14, SRP9, SRPRB, SSRP1, ST6GAL1, STAT1, STRAP, STX7, SUSD2, SYNE2, TBL1X, TDRKH, TIMM44, TIMM50, TIPE1, TJAP1, TJP1, TMEM201, TMSB10, TMX2, TNFRSF10B, TOMM34, TOP2A, TRAF2, TRMT1, TRMT112, TSLIG1, TSPYL2, TSR1, TVP23B, TWF2, TXLNG, UPF1, URB2, USP10, VAPA, VARS1, VEZT, VPS13C, VPS36, VSIR, WDR1, WNK1, WWC1, XPO4, YPEL5, YTHDF1, ZCCHC9, ZFP36L2
Column: mmc3.xlsx-S6-Unnamed_9
Caption: Supporting Information 3

Paper: PMC9999233 (part 1 of 2)
